Gene lists read by software from the paper's tables and supplementary files (Rummagene). Names were converted to human gene symbols, whatever the organism studied; row order is not kept.

Genes (54): ABCA3, ABHD12, ACAA2, ACADL, ACADS, ACAT1, ACBD5, ACOX1, ACSBG2, ACSF3, ACSL1, ACSL3, ACSL6, ANXA2, ANXA5, BNIP3, CCL5, CD36, CD74, CDC42, CEBPB, CETP, CREBRF, ELOVL7, ESRRG, FAAH, FABP3, FABP4, FADS1, GATA2, GATA3, HMGB2, HPGD, HPGDS, IL10, LDLRAP1, LPL, MECR, MYO1G, PECR, PLIN2, PLPP5, PPARG, SCP2, SNX13, SNX19, ST6GALNAC6, TECPR1, TGFB3, TGFBR1, TGFBR2, THRA, VLDLR, WIPI2
Column: mmc2.xlsx-Table_S3-Unnamed_1
Caption: Supplementary Table 2The list of all 2977 DEG related to lipid metabolism

Genes (41): BPGM, CBL, CRK, CRKL, EXOC7, FLOT2, FOXO1, GAPDH, GRB2, HRAS, INPPL1, INSR, IRS2, IRS4, KRAS, LDHB, MAPK9, MINPP1, PDE3B, PDHB, PGM1, PKM, PPP1CC, PPP1R3C, PPP1R3D, PRKAA1, PRKAR2A, PRKAR2B, PRKCZ, PYGB, PYGL, RHOQ, RPS6KB1, SH2B2, SHC2, SHC4, SOCS1, SOCS3, SOS2, TECPR1, TSC1
Column: mmc3.xlsx-Table_S3-Unnamed_1
Caption: Supplementary Table 3The list of 47 DEG related to glycometabolism

Paper: PMC8047978
